Paper: PMC10585045 (part 1 of 2)
Source: Rummagene, which extracts columns of genes from supplementary tables. Genes are given as human symbols even where the study used another organism, and not in the table's order.

Column: Table_8.XLSX-OXYT_T6-Unnamed_4
Caption: this timepoint. Complete findings of functional enrichment analyses at day 56 are found in **Supplementary File S8**  Click here for additional data file
Genes (5): PSMD1 KLF11 NUP133 CYP51A1 SCD

Column: Table_8.XLSX-TILD_T6-Unnamed_4
Caption: this timepoint. Complete findings of functional enrichment analyses at day 56 are found in **Supplementary File S8**  Click here for additional data file
Genes (6): HNRNPA1 MCRIP1 DAB1 RPL10 RHEBL1 GNAL

Column: Table_5.XLSX-OXYT_T3-Unnamed_4
Caption: pathway, CEBPB. Complete findings of functional enrichment analyses at day 7 are found in **Supplementary File S5**  Click here for additional data file
Genes (7): FCGRT PAPSS2 WFIKKN1 KLF11 FOLR3 LPIN3 GAS1

Column: Table_3.XLSX-edgeR_CEFT_T3-List_of_differentially_expressed_genes_DEGs_identified_by_edgeR_for_CEFT_vs_NC_at_T3_FDR_0_1
Caption: of which were identified as differentially expressed with both edgeR and glmmSeq (Table 1; **Supplementary File S3**)  Click here for additional data file
Genes (371): MMP19 AP2S1 CARD9 PGM1 PPP1R37 TMED1 RAB20 CSNK1E MGST3 RAB27A STX8 UBXN6 NME4 NDUFS8 SDHB PSMB2 MYOZ1 LAMTOR1 CFL1 CRYM GPR137 SERGEF FPGS LRRC14 STK11 PDLIM2 FHIP2B PTPN7 NDUFA10 GCHFR EPHX3 FKBP2 APH1A INTS11 CDK5 VAT1 LZTR1 KDELR3 TSR3 EDF1 LRRC41 RGP1 UBAC1 PRELID1 PEF1 RGS1 ECI1 SUCLG1 POLR2F BRI3 PNKD TRAF7 MT-ND4 HGH1 MT-CO1 OTUB1 VPS9D1 PLIN3 CYC1 TAB1 CENPB TMEM143 MRPL36 COPE HMGA1 CDPF1 TMED9 PAXX PRR19 ARL2 CD80 CXCL8 MTUS1 ITPRIPL2 SKP1 SLC48A1 SCAND1 NRN1 P4HB PLXNB2 TCF25 LPIN3 CPSF1 PGAP6 CYBC1 ARHGAP22 MIEF2 AP1S1 TUBG1 CPT1C RHEBL1 LEMD2 TRIM58 PGAM2 COPS7B COPS7A INAFM1 DNASE1L1 GBA1 RETREG2 CENPX TOM1 CRYBA1 THOC6 PSMB5 ATF5 SLC39A7 MIB2 ACY1 NAPA POLR2G PTX3 WNK4 MDH2 COMMD9 ZNF513 PLP2 DCTN3 TIGD5 COPZ1 FXYD6 LSM4 OTULINL UBE2M ABHD8 CHAC2 CDK4 PXMP2 SPRYD3 RAMP2 B9D2 MRPL2 IL33R PTMS POLDIP2 CA4 ATP2A1 SLC23A3 SNAPC5 ARRB2 HGSNAT MT-ND5 PHPT1 CDKN1A SUV39H1 RPUSD1 LMBR1L DOLPP1 DUSP28 MED7 RPS6KA4 MYO19 MTCH1 SFI1 FOLR3 MLF2 ARMCX5 FXYD7 VEGFB DGKQ FAM107B RNF5 RNF220 GMPPA PNPLA6 METTL26 RABAC1 TMEM214 MYH7 TPRG1L ARHGDIA TRPM4 SLC25A11 FBXO9 LYPLA2 RAB11FIP3 DLC1 PSRC1 TAF10 ECHS1 CST3 GM2A YIPF2 ZNF358 MTX1 DECR2 SOCS1 CHMP4B TMEM150B TOR2A MCRS1 DCAF15 CA2 LZTS2 WDTC1 SPNS2 SLC35A4 RABL6 AP5S1 MROH6 ELP5 TMEM80 P2RX4 C2CD2L ARF4 ZFPL1 AKR7A2 IGSF8 MCRIP2 LDB1 ADCK5 TRIM47 RCN3 NFIC DRC11 MRPL38 OLR1 SCML4 NDUFA7 BST1 EIF5A STK32C IDH3G CRYZ SEPTIN10 RUVBL1 CLPP ZDHHC12 SNX21 TRIM3 MAPK15 INAFM2 WFIKKN1 CALML4 ATP6V0D1 KLHDC3 HECTD3 FOLR2 MRPL4 CMYA5 CAVIN3 TIMM50 RNF187 ZNF865 FLNC MUC6 EXD3 XKR8 ZNF526 PTDSS2 NAPG ARFIP2 THAP4 SAMD10 ZBTB7B PTPA SSH3 NDUFV1 SLC39A13 FAM234A HRH1 CRYL1 NDUFA11 NPC2 FBXW5 BAP1 ZNF638 GSDMD ACVR1B ACTN3 RNASEK FCGRT ETHE1 FUZ GSTO2 TNFAIP3 RNF208 SGSM2 VAMP1 UBE2E1 EPN1 SULT1A1 TCTA SLC2A8 ABCA10 CTSF MLST8 COQ4 PPFIA4 SPCS1 MYL11 PYCR3 CLDN3 KMT5C BABAM1 PMM1 ANKMY2 U2AF1L4 NPEPL1 EFNB1 LUC7L PFKFB3 GALNS IL18RAP UBIAD1 MT1A SLC30A4 RASSF4 PPT2 TRMT2A RABGGTA AUP1 DHRS11 AP2M1 CDK10 AP2A1 VPS33A GNG11 RAB1B TPI1 TAS1R3 RAB3IP CAPN3 HBQ1 VIL1 ERGIC3 SUSD4 GPAA1 PCGF2 HAGH MALT1 NR4A3 PLEKHH3 SOWAHD SLC19A3 BNC2 AHCY SLC35C1 NTNG2 IRAK1 WDR90 CLCN7 CDR2L PCGF1 LRCH4 VPS26C D2HGDH SLC2A3 CAPN15 RPL38 EMC10 DBP KRTCAP2 TRAPPC1 PDXP KDELR1 SLC33A2 ASPHD2 PHF19 KLHL8 COPRS MYBPC1 MLYCD S100A4 PPCDC KAT5 ZNF414 LYRM4 RNASET2 SIRT6 TROAP

Column: Table_3.XLSX-edgeR_CEFT_T4-List_of_differentially_expressed_genes_DEGs_identified_by_edgeR_for_CEFT_vs_NC_at_T4_FDR_0_1
Caption: of which were identified as differentially expressed with both edgeR and glmmSeq (Table 1; **Supplementary File S3**)  Click here for additional data file
Genes (99): RAB27A CRYM RPS12 PDIA3 LPIN3 ATP5PD PET100 UQCR10 RPS23 AFAP1L2 HRH1 MT-ND6 UBQLN1 SV2B LCAT TP63 NACA NDUFA12 COPS9 CYP51A1 COX5B TRIP12 OSBPL1A NDUFA7 RPL29 MIB2 RPS18 TRH RPL35 CXCL8 ATG7 RPS26 NEDD9 RAB3C SORBS1 RPS16 MCTP1 RPL24 NDUFB1 RPS15 PGLYRP1 MSN PFDN2 GNG11 SGCB RPL38 PNPLA7 RPL23A RPS10 SCD UBL5 RPLP2 RPL21 CEBPB CAB39 GLB1 CLHC1 COX6B1 RPL37A WDR7 HELQ ADIPOR1 ETV2 SLIRP TCEAL4 CHAMP1 TMSB10 FBXO9 PFDN6 HSD17B12 PRKAR1A RPS28 PIP4K2A RPL36 TPP2 AASS PSAP SELENOW ESRRA COPA NUP133 CAST RPL12 RPL32 MYO5A CACNA1F SLCO3A1 ARHGAP31 RPS21 SQLE STK10 HMGCR WDFY1 RPL27 SNRPD2 BOLA3 ADAM17 LSM7 HSPE1

Column: Table_3.XLSX-edgeR_CEFT_T5-List_of_differentially_expressed_genes_DEGs_identified_by_edgeR_for_CEFT_vs_NC_at_T5_FDR_0_1
Caption: of which were identified as differentially expressed with both edgeR and glmmSeq (Table 1; **Supplementary File S3**)  Click here for additional data file
Genes (358): JAK2 PSMD14 MTX2 POLR2D RAB27A IFI27 ABCA13 CHURC1 OGDH ARL1 HNMT NEDD1 VRK1 MFF PDCD10 SMARCA5 RNF13 FBRS PPFIA4 OPTN RGS18 TMEM128 ZNF300 CRK CDC40 INPPL1 DNAJC27 MAP3K2 COX11 ORC2 GINM1 ZNF488 ZNF624 MRPL1 DHX29 ZNF639 PSMA1 EED MAPK8 OPHN1 TNFRSF6B ANKRD52 OCIAD2 SMG5 THUMPD1 PSKH1 CNEP1R1 GAST FNTA FIZ1 ARL5A SCN11A PLAA SMARCC2 GKAP1 ITPRIP ZNF146 TAF9 DOCK7 MSMO1 EIF2S1 SUPT6H ESD PCNX3 SNX10 UBA3 TLE6 SNRPB2 SCCPDH SPG7 ATP2C1 ADAM8 TNFSF13B RABL3 ZNF548 LYPD8 ST3GAL1 UCHL5 SCD NBN CDK5RAP2 MFSD1 TXNDC17 BATF2 MCM8 TMEM161B ZNF277 ALKBH8 TASOR TOR1AIP2 ATAD1 MOB1B SRFBP1 FBXO3 PPM1B FOXP4 ATP6V1A DCUN1D5 GPBP1 CEBPB GON7 MCFD2 EXOC6 UBE2V2 ASB3 GTF3C3 ZUP1 NACAD DTWD1 PIP5K1C ZNF189 TOM1 ATG9A USP1 EIF4E CBX3 NR1D1 HNRNPUL1 MINK1 CEBPZ ZNF419 POLI GDAP1 NUMA1 URI1 DHRS7 KYAT3 LRRCC1 SLC35G1 ATG5 SAMD8 POLR2A CLK4 HGH1 LIN52 ALOX12 ODR4 NUP37 GNG11 MTMR14 PSMA3 LPIN3 PSMC6 PIK3C2A ODC1 ADAM17 DPH5 TAF1A KIF20B SHCBP1 ERGIC2 C2 RAB1A BZW1 EIF3E ACTR6 SPAG7 CREB3L1 SNX2 CNOT7 MBD6 CMAS ZNF705A RELCH TAF1D STX3 TSLIG1 SNX24 ASAH1 PLXNB2 OBSL1 PSMA4 GSK3A UBE2E1 ZNF181 MITD1 TRAPPC2 CETN3 GOLGA7 ZNF354A COPB1 HACE1 FXR1 MXD4 KRT17 CRTC2 STARD3 TM4SF5 TMEM229B TNFSF9 HSD17B11 PLA2G4A DHX15 MAP4K5 SERINC1 PRPF40A TAX1BP1 PYROXD1 TXNDC16 SNX14 FHOD1 ATP6AP2 PRPF38A KTN1 STXBP3 SAMD4B LPAR6 USP16 CEPT1 WDR76 EMC2 SENP6 SSX2IP NUDT15 ACSL3 TMX3 MAP3K14 RPAP3 TBPL1 CXCL8 ZC3H15 MAGT1 HIGD1A NRM SCAMP2 P2RY1 COG6 ATP13A2 HBS1L NDFIP1 COPS2 DUSP11 HAT1 TFB2M ZNF142 CYP51A1 ZNF567 ERBIN VPS50 DBT ANAPC4 MANEA AZI2 DRAM2 SLU7 TMEM126B TMEM156 PPP2R3C INSIG1 MIS12 TSNAX STARD3NL TMBIM4 RHEB RAB18 OCSTAMP GTF2A2 GPR137 WASHC3 HRH1 RAP1B PI4KA SC5D MID2 PPP3CB C1R NFIC SLC45A2 WDTC1 RMI1 MNAT1 DARS1 FBXO31 RNFT1 PAIP1 TTC14 CWF19L2 CCDC88A KCNC3 SFN MAPK15 RNASEH2B PPARD RARA N4BP2L2 LYSET IFT81 CILK1 USP15 TYW3 ZNF570 NCDN CAPZA1 LMBRD1 AP4S1 LKAAEAR1 PPM1A STMP1 SLC6A12 NFYB MRPL3 MEIS1 USHBP1 CENPC NPTN NUF2 SQLE SUMO1 PPBP PTS ASPH DSTN SNX4 HSD17B12 NFE2L3 TFAM MED7 WDR25 APOOL ZNF782 FBXO9 CPOX WDR89 SUMO3 POLR2K NIPSNAP3A PIBF1 MED4 BLZF1 CA11 TXNDC9 SMC3 ST3GAL6 ESF1 ATG10 MOSPD2 MINDY3 CYP4V2 ULK3 TERF1 RABGGTB ASCL4 FTCDNL1 MMUT EIF2AK1 ARL14EP LENG8 RWDD1 PTMS SEPTIN7 GRAMD1C GPR171 CLPX SPNS2 PTPRH MROH6 ITFG1 MSANTD4

Column: Table_3.XLSX-edgeR_ENRO_T2-List_of_differentially_expressed_genes_DEGs_identified_by_edgeR_for_ENRO_vs_NC_at_T2_FDR_0_1
Caption: of which were identified as differentially expressed with both edgeR and glmmSeq (Table 1; **Supplementary File S3**)  Click here for additional data file
Genes (175): AKAP9 DDHD2 ATG2B GFOD1 NF1 SERTAD2 ZC3H13 JAML SHPRH PAIP2B PLAGL2 MAPK9 PTAFR LRG1 CDK1 MIDEAS TRIO BLTP3A GARRE1 TGFBR3 GSE1 YLPM1 SDS WDR7 MPHOSPH9 TAF1 CDK2 EEF2K S100A9 LARP1 BAZ1B ZBTB38 PAG1 GATAD2B ZNF605 USP31 CDK6 RBBP6 UBALD2 B4GALT5 ISG20 NCF1 MLLT10 PRRC2C RHBDL1 SVOPL HLX CIT ATP2B4 XPO7 MTMR12 CYB5D1 VNN2 SYNE1 PTPN11 ANKRD40 TCP11L1 NCOA1 SPIDR NUP160 NEK3 RAB20 FECH E2F7 SLC66A2 NR4A1 NCOA6 MYO9A PNN ECHDC3 HMGXB4 NEMP1 PRDM2 ATP2B1 GNAO1 TAOK3 SOCS7 RNF214 TMOD2 INSIG1 PRR12 ZSCAN29 PTPN5 BPTF GTF3C4 DNAJC13 MED13L CLPB ZNF609 PAXIP1 PIBF1 TPSB2 MCUR1 ZBTB3 ZC3H7A ZMIZ1 MSI2 FOLR3 BCOR NFATC2 IQGAP2 PHF3 CLSPN ASPM TPR HIVEP2 NSD2 ABL2 NFIL3 RBM25 TET3 ARFGEF2 VWA5A SULT1A1 USF3 LRBA ARHGAP5 MAST4 TBC1D31 SMARCA2 NASP ATP11A TUBGCP4 PRPF38B WNK1 TMPPE ACAA1 TACC1 TAF4 DEDD2 SLC2A10 GPR19 FRYL CDON MYSM1 KIDINS220 STXBP4 KMT2A ASH1L CEP89 TRERF1 UBE2L6 CEP104 SACS UBR5 LARP4B LRRN3 NR2C2 MYCBP2 BOD1L1 PHF2 SETD2 PHLPP2 POLA1 NOL4L ELAC2 UNC13B PFKFB3 PEAK3 CEBPD TAF8 CENPF KAT6B PHACTR4 PRKACA KCNN3 MYD88 DDX55 NEDD9 PPP2R2B GNA15 CLINT1 C2CD5 EIF2AK3 EIF3A

Column: Table_3.XLSX-edgeR_ENRO_T3-List_of_differentially_expressed_genes_DEGs_identified_by_edgeR_for_ENRO_vs_NC_at_T3_FDR_0_1
Caption: of which were identified as differentially expressed with both edgeR and glmmSeq (Table 1; **Supplementary File S3**)  Click here for additional data file
Genes (479): FOXP1 DMXL1 ITPR1 TRIP12 GOLIM4 S100A1 KMT2C RALGAPA1 JMJD1C PTPDC1 USP9X PTPN12 EIF2AK3 BOD1L1 LARP4B TRAPPC10 MAML1 GCFC2 MVD RANBP2 GTF3C4 SOS1 DCAF7 BAZ2A PLPP3 SEL1L BACH1 BIRC6 FGF1 NME4 PLCG2 PBRM1 MYOZ1 ATP6V1F PRKD3 RAB3GAP2 TDRD10 UBE4B TNKS2 RAD23B GATAD2B MYH1 SPTBN1 MAP3K5 AFF4 NCOA2 HIVEP2 FOXO3 PFKFB2 PRKCE LRTM3 UBQLN2 SKIC3 NCOA6 GTF2F2 KMT5B TAF1 GNPTAB ATP2A2 SERTAD2 KDSR ZFP36L1 GOLGA3 WDR90 PRKX DNAJC13 FXYD3 UGGT1 MDFIC TAF2 PTPRC ZMIZ1 BTBD7 CHD7 RAB40C CHD4 GET4 ZEB1 USP24 SOS2 TNNT1 LIN54 HECTD1 CHD6 ZBTB38 PUM1 TOGARAM1 LARP1 CDC14A RAB11FIP3 CALML4 DHX9 MED1 CPEB3 USP7 NFIC MLLT10 GOLGA4 DOCK1 SON LIG4 PDS5B CBX5 HNRNPH3 ANKRD12 ZZEF1 HYOU1 ZSWIM6 EXD2 VPS13C SIK2 CHAMP1 CREBBP LRBA EXD1 SEC24A ATG2B NNT MYSM1 BMP2K NEK7 AFTPH RGS1 ASAP1 ANKRD50 PAG1 BICRAL HMGXB4 RNF150 WNK1 RNF6 ADNP2 DNMBP CAMSAP2 SPATA13 KIFBP SVIL HOOK3 BAZ1B WFIKKN1 MAN1A2 ASCL4 MARF1 SMARCA2 CEP170 TTC3 PDZD11 CAPN15 APAF1 ATRN FNDC3B CEP350 ASB7 RC3H1 ATP2A1 LRRFIP1 MED13L INO80D MYH9 ASXL2 FMNL2 TRAM2 RREB1 RALGAPB WDR33 JADE1 PTPN11 STXBP5 KLF12 RAPH1 APP SETD2 LY75 TNRC6C RNF44 TIAM1 ANKRD17 SLC60A2 FOLR3 PDP1 HELZ SESN3 CRIM1 AKAP13 AKAP11 GAS1 GSE1 ANKRD11 PHF3 CREB3L2 PGAP6 JRKL WWC2 MINPP1 ZNF217 ZBTB44 CASQ1 COL1A1 HDGFL3 SETX CLCN3 COCH NUCKS1 SLF2 ATP8B2 DDX6 QKI PROSER1 SPAG9 NCOA3 APC TMEM170B MTF1 AP1G1 ITPKC FNBP1 NRIP1 KAT6A MAP3K1 ETV3 PURB NIPBL ZNF548 EIF4G3 UBR5 ANTXR2 PDCD1 IQGAP1 SEC31A OASL CIB1 ZNF292 AGO4 AK1 HIPK2 BCL11B HSPB8 SH3TC1 BAK1 USP31 PLEKHA8 SOCS1 RPGRIP1L VTI1A PRPF8 PRRC2C ZC3H13 MCPH1 CBL ZNF652 SIK3 HS2ST1 PHF2 TET3 NR2C2 NF1 KAT6B CKAP4 SEC24D ITPR2 RRBP1 POLR2J ZC3H4 PGAM2 CHD9 UBR3 TPP1 GPX4 LACC1 IFITM5 TOB2 SLC4A7 FRYL FOXN3 ZNF407 PTX3 IGF2R RCOR1 SND1 NFXL1 TNRC6B LRP1 ASH1L ARFGEF1 ALKBH4 SMC1A METTL26 ADD3 FDFT1 MTARC2 CREBL2 CPNE3 CNTRL NAA16 SMC5 AHNAK OTULINL TAF4 TSHZ1 SNAPC5 CPEB2 ALG2 FAM117B BRWD3 TAOK3 MRTFB RCAN3 KCTD3 LMLN ZNF236 KLF7 FOXK1 COL5A2 BDP1 NFATC2 MCRIP2 RPS4Y1 SMCR8 ARID1A FAM234A DICER1 DOCK8 LBR BCOR TP53INP1 IKZF1 ENTPD1 UBR1 PATJ BPTF CCSER2 HP1BP3 MAPKAPK5 GSK3B TSPYL1 IGF1R EIF2AK4 BBX IQGAP2 ZBED4 RBM27 YIF1A SLC2A10 USF3 RUNX2 VWA5A COL1A2 PIK3CG DPYSL2 CHD2 MYL11 MIDEAS LYPD8 IL18RAP ERC1 NUP153 UBXN2B ZNF326 POU2F1 RB1CC1 KIAA1958 MAML3 MYBPC1 THRAP3 COMMD5 PPP1R10 GLG1 SETD1B TRPS1 PRRC1 GOLGB1 TANC1 NBEAL1 PRDM8 WHRN TOP1 MTMR10 OFD1 NEK1 ZFP62 VPS13D MAP4 IDS MEX3C OTUD1 CCR2 TSC22D1 CDK6 DYNLL1 CUL1 PRKACA TP53BP1 UTRN GPAM LUZP1 KDM4B GNA13 KDM5A FBXW11 ARID4B DECR2 FOXJ3 ELOB PNN ATF1 LRRC8D PRPF38B EGR2 TRAK2 RNF111 CEP97 DYRK2 SECISBP2L TNNT3 GNE SNX30 BICRA ABL2 NR1D2 RERE BLTP3A RAD54L2 TOB1 AKAP9 UBE2E1 PRKCB XYLT1 CYFIP2 EDEM3 BACH2 MTCL2 NOTCH2 PUM2 PDPK1 APPL1 TPR INPP4B ZNF699 PSD3 RBM12B LMTK2 DIP2B ASB1 PPP6R3 HERC3 YLPM1 TSKU L3MBTL3 USP34 SMCHD1 DPEP2NB TACC1 DYRK1A ARID1B IRF2BP2 LRG1 CDKN1A REV3L UBIAD1 AQR KLHL42 PEAK1 ANKRD28 ARHGAP18 FAM168B ZMYND8 SNRK TULP4 ACTN3 BAG4 EHBP1 TIPRL CPEB4 ARFGEF2 UVSSA ACBD3 MPST GALNT4 RUNX1

Column: Table_3.XLSX-edgeR_FLOR_T2-List_of_differentially_expressed_genes_DEGs_identified_by_edgeR_for_FLOR_vs_NC_at_T2_FDR_0_1
Caption: of which were identified as differentially expressed with both edgeR and glmmSeq (Table 1; **Supplementary File S3**)  Click here for additional data file
Genes (265): ZNF853 FHDC1 FBLL1 PPP2R2B HMGB2 WDHD1 ITGA1 FEN1 ESCO2 NETO2 LRG1 TROAP KNL1 MT-ND4L GINS1 CDCA3 CENPK ECT2 NCAPH SACK1D RGS1 NEDD1 CRAT UGDH SMC2 POLE NCAPG2 METTL4 NEK2 PRC1 TPX2 KLF11 PARPBP PRKAG1 ZNF358 KIF11 KCNN3 CDK1 TRIP13 MYCBP2 LRP11 ELAC2 CCNB1 ESM1 LPIN1 KNTC1 ASPM CDKN2C BIRC5 MDH1 NUP58 NUF2 CTLA4 INSIG1 CENPL KPNA2 H2AZ1 CKAP2 METTL1 ECHDC2 NSD2 EZH2 BRCA1 DIAPH3 NCAPG STYK1 CENPH MASTL PBK CEBPD HBQ1 SYNE1 FIZ1 PLK4 PRDM1 BARD1 CCNF CIP2A CYSLTR2 DEPDC1 GNA15 PCLAF PGLYRP1 CIT ANLN SVOPL RNF187 NDC80 LRRC8C WDR97 CENPP PPP1R16B CD6 SLC29A1 LTF PER1 AICDA STRA8 NEURL1B TMOD2 UBE2E2 NEDD9 CEP55 PIBF1 CDC25A EPOP JAKMIP2 CKAP2L ICOS SACS SPC24 SOX12 RRM2 PDE4DIP PSAP LYSMD2 ARHGAP31 TMPPE TTK BUB1B FBXO5 CENPN SLAMF7 TICRR DEPDC7 HJURP DEPDC1B KIF20A MKI67 CCNE2 WNK1 KIF2C TMEM238 PGM3 CDC6 SOWAHB CCNE1 FANCD2 KIF14 SGO1 SPDL1 IQGAP2 GPR19 CHAF1A DPF3 MPHOSPH9 SV2B SYT11 FOXM1 ZNF414 SKA1 CDCA2 GTSE1 LMNB1 CCNB2 CDC20 IL2RB XPO7 MIS18A ZNF628 ARHGAP11A CENPT AURKA CCER2 CDC25C EFCAB7 RRM1 DUSP4 NEIL3 ERCC6L PAK2 BCAS1 PTTG1 ASF1B KIF18B EXO1 NFATC2 MMS22L CEP350 RHBDL1 RAP1GAP2 ENPP4 GPR15 AURKB RHBG RUNX2 FABP5 LRCH4 E2F7 CBX2 HMGN2 SAMD3 TIGIT PALM3 MCM10 ARHGAP5 CDCA8 CYB5B NSF CKS1B GNAO1 CENPW KIF15 E2F1 TCF19 ATAD5 MAP3K21 MT-ND4 USP20 CCNA2 RAD51 OASL CCNB3 ZNF865 KIDINS220 WDR76 PPP3CB STIL TFIP11 DNA2 KIFC1 IRF2BP1 RASSF8 CLIP4 ZBTB38 CKS2 CENPE TOP2A NHLRC2 RECQL4 DLGAP5 OIP5 FANCI CDKN3 HCFC2 DLEC1 MIS18BP1 SPAG5 TENT5C KLRG1 CLSPN MTFR2 TIGD3 HASPIN CENPF GYG1 KIF4A NF1 POLQ CCR5 BRCA2 PRR11 SERPINB9 CHEK1 PCNA E2F8 DTL DDX55 GRHL1 ANXA8L1 SHISA4 TBC1D17 MELK RUMY1 SYN1

Column: Table_3.XLSX-edgeR_FLOR_T3-List_of_differentially_expressed_genes_DEGs_identified_by_edgeR_for_FLOR_vs_NC_at_T3_FDR_0_1
Caption: of which were identified as differentially expressed with both edgeR and glmmSeq (Table 1; **Supplementary File S3**)  Click here for additional data file
Genes (48): CHMP4B H1-10 NME4 SNCA CD80 TFAP4 ALYREF FGF1 METTL26 ASAP3 ZNF575 ABCC8 EBP TXNDC12 MYOZ1 RAB11FIP3 FUS MYL11 PGAP6 WFIKKN1 IL33R CEBPB CENPB GTF2F1 PTX3 RNF187 TUBB4B IL1R2 ATP2A1 IL18RAP EEF1A2 UBIAD1 CKAP4 IGFBP5 CAPN15 MCRIP2 FAM234A WDR90 ATG16L2 DECR2 EIF5A IL12B PGAM2 LYRM4 SYN1 ACTN3 MMP24OS ARL2

Column: Table_3.XLSX-edgeR_FLOR_T4-List_of_differentially_expressed_genes_DEGs_identified_by_edgeR_for_FLOR_vs_NC_at_T4_FDR_0_1
Caption: of which were identified as differentially expressed with both edgeR and glmmSeq (Table 1; **Supplementary File S3**)  Click here for additional data file
Genes (18): CLEC7A MMP24OS CD24 SCFD2 CIDEA RAB3C FCGR1A SULT6B1 SLC28A3 LRG1 NUPR1 IGSF6 MARCO DPF3 DMBT1 CD6 SNCA HOPX

Column: Table_3.XLSX-edgeR_OXYT_T2-List_of_differentially_expressed_genes_DEGs_identified_by_edgeR_for_OXYT_vs_NC_at_T2_FDR_0_1
Caption: of which were identified as differentially expressed with both edgeR and glmmSeq (Table 1; **Supplementary File S3**)  Click here for additional data file
Genes (322): AICDA BAZ1B AHNAK2 PRPF38B RPL26 NUP205 TFE3 SLC11A1 NEDD9 CGNL1 SACS LMNA DNASE1L1 KNTC1 FCGRT APH1A MXRA5 RTF2 TRERF1 RPL14 TALDO1 BOD1L1 MTMR12 CDC25C NEURL1B NUDT17 SPDYC TNFRSF1A GOLGB1 SYNE1 PIK3R6 ERCC5 SLX4 GIMAP8 RBKS MND1 TAF1 EIF4EBP1 SARM1 DHRS3 GSDMD TBC1D17 CYFIP2 GPR84 RPL34 NUP160 RIMBP3B F2RL2 HEG1 NFATC2 INCENP RPS17 CHAF1A TPR ATG4A NSD2 RETREG2 TCF19 CYB5B KNSTRN HJURP CLCN7 B4GALT5 YLPM1 FBXW5 BIRC5 AHNAK POLA1 PRKCH CKS1B SAMD3 BRI3 KHNYN ZNF311 AGTRAP DEDD2 ZBTB38 MTCH1 CENPA NDC80 RAB13 ELAC2 ADCYAP1R1 PGAM1 SCARF1 CYP51A1 CYTH4 CC2D1B SIRT6 PRKCQ CENPF HDAC5 AGBL4 SPHK1 PEF1 SNRPE PPARD CLNK SCFD2 SCARB1 MKI67 TIGIT DPF3 TGM2 CTLA4 MACF1 ITPR2 HIVEP2 MCM3 SOAT1 PTPN5 RUNX2 CHAC2 NFAM1 MPP1 HEBP1 CHAMP1 NCLN MED26 ATP8B2 RGS1 ZYX KIF20A SLCO3A1 TPX2 LAMTOR1 RPL27A RPL36A SPI1 RPL22 TENT5C TOP2A EZH2 CDK1 NASP RPS27A PRDM2 SYT11 CPT1C LRRN4CL TGFBR3 VPS13D PRODH TRAK2 FAM204A PFKFB4 IKZF3 RPS20 ANXA1 MYBPH MYD88 TPRG1L SLC40A1 PARP4 LTBR CNDP2 AHCY SEPTIN11 ADCY7 SLC6A9 PRDM1 SPN ZMIZ1 FUCA1 KLF11 CCDC167 DGKG DLG5 GFI1 ITPRIP ARHGEF3 RRM1 KIF4A BCOR ALMS1 CTSH SCD RPL23 PIWIL2 CLIP4 SMC1A RPS24 SERTAD3 NR1I2 PPP1R16B PGLYRP1 SH3KBP1 PTPRC GADD45G VGLL4 SCML4 SPAG5 KIF2C ATP6V0B RPS15A ITGAD WWP1 SLC26A6 ACAA1 DIAPH3 ATP6V0C TMEM115 PRC1 RPS8 ZAP70 CEBPA BIN3 CFP IL1RAP FRYL PLEK CAPRIN2 SDS PSAP GALK1 LAMP1 NCOA1 PEAK3 MYCBP2 CIT LPIN3 SOCS7 HLX RPL21 NCF1 B3GALT2 PLA2G4F VNN2 NCF4 NCAPG2 AP2M1 DENND1B RHOG ZDHHC7 SYS1 DYNC2H1 ARL4C RPL17 OASL CLSPN SLC66A2 ASPM LRBA CD3G GGA1 DDIT4 SACK1D MGAM KIFC1 PGS1 PLIN3 PINK1 TRIP12 RAB8A CD24 PALM3 ADCY3 CNTN2 TMEM120A NCOA6 CDCA2 RAP1GAP2 TP53BP1 MAP1LC3A ELN HTR7 RPL11 GK FAM227B KCNIP3 ZC3H10 AKAP9 SFMBT2 ESRRA MAX NDUFS5 SOD2 UNC13B SOWAHD CTSF IFNAR2 CEP192 ATP5F1E ABTB3 ADGRG3 IL1RN DUSP4 ITGA1 SQLE TOM1 TMOD2 SGSH STIL ZNF821 ITK SPC24 UTRN WNK1 ATP6AP1 KAT6B TAX1BP3 GSE1 RFC1 TMEM205 SYTL2 RPL31 GADD45B UQCRH PFDN5 HCFC1 VLDLR HBQ1 PDE4DIP RHBDL1 MPHOSPH9 NRG1 PPM1F RILPL1 SETBP1 GNAO1 TMEM140 ATP2B4

Column: Table_3.XLSX-edgeR_OXYT_T3-List_of_differentially_expressed_genes_DEGs_identified_by_edgeR_for_OXYT_vs_NC_at_T3_FDR_0_1
Caption: of which were identified as differentially expressed with both edgeR and glmmSeq (Table 1; **Supplementary File S3**)  Click here for additional data file
Genes (30): IL18RAP RGS1 ATP2A1 KLF11 WFIKKN1 MCRIP2 LPIN3 SNAPC5 SOCS1 PAPSS2 PTX3 ZFP36L1 METTL26 PGAM2 GAS1 RBM38 MDFIC FCGRT CENPB ABCC8 FOLR3 CPT1A MYL11 CKAP4 INAFM2 MYOZ1 IRF2BP2 ACTN3 WDR90 RALBP1

Column: Table_3.XLSX-edgeR_OXYT_T6-List_of_differentially_expressed_genes_DEGs_identified_by_edgeR_for_OXYT_vs_NC_at_T6_FDR_0_1
Caption: of which were identified as differentially expressed with both edgeR and glmmSeq (Table 1; **Supplementary File S3**)  Click here for additional data file
Genes (23): DCUN1D3 ADCK5 EPRS1 ANGPTL1 SCD OPTN PARP1 CCDC157 IWS1 LENG9 RPS23 PSMD1 KLF11 DDB1 PCM1 RPL38 CYP51A1 CAP1 CAPN2 COPB2 RPS12 PHF14 NUP133

Column: Table_3.XLSX-edgeR_TILD_T2-List_of_differentially_expressed_genes_DEGs_identified_by_edgeR_for_TILD_vs_NC_at_T2_FDR_0_1
Caption: of which were identified as differentially expressed with both edgeR and glmmSeq (Table 1; **Supplementary File S3**)  Click here for additional data file
Genes (1091): UNC13B DSCC1 HP1BP3 NDFIP1 ZNF292 PDPK1 CYB5R4 IWS1 MED1 FIG4 RTN4 HIVEP1 CLTC ANKRD11 PHF2 PFKFB2 RPRD1B TACC1 GALNT4 PURB HEATR5A CLIP1 BCL10 MARF1 MYH7 PTGR3 ITPR1 ACAD11 SNAI1 PHTF1 UTP15 AZIN1 WFDC2 CRYAB EXD2 ZNF146 NUCKS1 SLC12A6 FDFT1 ZBED4 ZNF605 DDX46 CDK13 PRMT9 SMARCAD1 INO80D INTS6 CENPI CAST ITK MTMR10 DNAJC16 ZNF281 ZNF827 B3GNT2 MYO5A MYO9A CDK6 PTPRA LEMD3 NCOA1 METTL16 NBR1 CMAS RAVER1 FLI1 TNRC6C UBR5 FOXK2 CLPB SAXO6 IGF1R MESP1 NIPBL BMS1 NDUFS2 WASHC5 MCCC1 TCP11L2 DBR1 SERPINB8 PDE11A GOLGA4 APOOL VIRMA ESS2 TMEM87B TRERF1 ABCD3 DEGS1 PDZK1 PDXDC1 SC5D ZNF831 SKI ABITRAM ZBTB21 HOOK3 MID2 ATG4A ITSN2 SPAG9 ZNF800 SHPRH CCDC50 TRAK1 RAB3C CDC14A C2CD5 NUDT9 UBE2I RMND5A KCNA3 PDS5A LPP URB2 NR4A2 UXT NCK1 LRPPRC P2RY10 CDC5L PITPNB DPP8 CWC22 LPIN1 PRRC2C F2R ATXN7L1 RANBP9 PGLYRP1 GTF2H3 SKIL ACSS3 BAHD1 COG2 FOXJ3 RHBDL1 GRAMD4 ZFP62 SH3KBP1 FAM120A MED28 WDR26 MYCBP2 LCOR CILK1 TULP4 ERCC6L2 APAF1 STXBP5 RWDD4 DR1 WDR33 DDHD2 USP48 CDC42EP4 METTL23 RREB1 OPA1 RPL39 CEP192 OBI1 SERTAD2 DOCK8 G3BP2 SRSF4 JAML HPS3 LY75 TBC1D22B SEL1L ZMIZ1 ARHGEF6 PUM1 SYTL2 ARL4A PAPOLG MON2 ZNF621 GPRIN3 HECTD1 MTOR TRIP11 IFIT3 KYAT3 RPL35A VPS13D TAF1 CTDSPL2 GALNT7 SEC23IP PRKCE TRAF3 GSK3B IKZF1 UBL3 ANKRD13C TOPBP1 PI4K2B JRKL USP7 PHF3 KRT8 GTF3C3 EIF2AK3 RPS6KA3 FASTKD2 FLVCR1 XPR1 USP47 KDM5A ZC3H13 SBK2 ARL4C TRAPPC11 CACUL1 RELCH RHOH DYRK1A ASXL2 MYOZ1 ZC3H11A UBA2 RPL22 RAD21 STAU2 KCTD10 CBR4 SLC11A1 BIRC6 CAAP1 FAM107A E2F6 CLIP4 IL1R2 NEK3 ERAP1 AASS TPR PWWP2A TAOK3 USP12 TARBP1 LEPROTL1 DCAF13 BPNT2 SERINC5 MED13L ERRFI1 TCERG1 LARP4B MCUR1 SETD2 NR1D2 KDM2B CASP8AP2 TLNRD1 RPP40 LTN1 LONRF1 ZHX1 ANKRD12 GCC2 TOP2B BICD2 KMT2C SACS LRSAM1 CNNM4 TM9SF2 ZNF699 PPP1R21 CEP63 FECH CNPPD1 MACROD1 CRYBG1 SELENOI NIPAL1 DDIT4 FBF1 KLHL5 RAB28 INPP5F IPO8 MAPKAPK5 EPPK1 ASH1L TSC22D2 SMC5 CYP51A1 TRIM36 TOR1AIP1 CDC42SE2 WDTC1 MTMR12 DDX21 ITGA1 TAF7 ASB3 ADAM10 MAST4 HNRNPU PCNX1 CD226 AHNAK TMEM192 RSPRY1 DNAJC27 ANKRA2 TADA2B RSF1 SUCLA2 STXBP4 PHKA1 ALG2 MED7 PDP1 DUSP6 HACE1 DOCK6 EZR SENP5 TNRC18 NECAP1 SMAD2 TMPO RHOG ACADSB DOCK7 BAZ1B CASK PTPN11 USP8 GPALPP1 PROSER1 ACSL3 BLTP3A ZBTB37 APC KCTD18 RBM20 RCBTB2 HIVEP3 SCYL2 KAT6A ZBTB43 DNAJC14 U2SURP ADPGK NPAT LATS1 MYSM1 TTC39B CNST CD34 MAFK TTC14 RHEBL1 BTAF1 WDR36 TAGAP DBT ARHGEF40 SH2B2 KHDRBS1 SAP30L NR4A1 WWP1 HBEGF CEP170 SPTBN1 NCOA2 ECH1 DENND4A SUV39H2 SCAF11 UMAD1 MAPK1IP1L ZGLP1 STIL WDR7 STRN FBXL17 SEMA3B BTBD7 PDS5B NHLRC2 MAPK9 QSER1 NPEPPS SLK FBXO25 ALPK2 H2BC21 AKAP9 ZNF236 PDP2 CFAP58 DHX40 ZC3H7A TRAPPC10 FYN SOS2 ZMYND8 IARS1 MEX3B ICE1 RDH11 RUFY3 KRIT1 ZSCAN26 RBM25 NTF3 PRKAR1A ATG16L2 DICER1 TMEM50A SS18 MAN1A2 RAB3GAP2 NOL7 ZC3H4 BIRC3 TMTC2 HMBOX1 NDUFS6 ADD3 NR2C2 TMEM263 ANKRD40 ZNF705A USP9X CPSF2 UTRN ARB2A PDLIM5 SMARCA5 VCF1 CPNE3 NNT CDON ZNRF2 OSBP ELP4 ANKH PEAK1 ANKIB1 DMTF1 CTDP1 FEM1B TNFSF8 RNF145 MEX3D EPN2 MEX3C SMCHD1 TBK1 SCO1 CDC73 HPS5 TMEM161B SECISBP2L ZRANB3 PPP4R3A QSOX2 MTPN MLLT10 PIGG UBE2D2 PARG REV1 PBRM1 CEP290 ATP11B PPP2R5E SLC6A16 GPR174 TAF2 GDPGP1 UBR3 CUL1 KLF2 CEP162 SYNE1 CDK19 MDM2 CDK7 BDP1 NFKBIA ARFGEF1 FBXO34 SPNS2 MID1IP1 TIMMDC1 WIPI1 PCMTD2 CDK12 PRDX3 HIVEP2 DHX15 NSDHL SOCS7 RPS27 DES SLC4A7 CAMSAP2 LDAH ANKRD26 AFF3 STK17B DPF3 CHAMP1 ST3GAL6 SAAL1 ARFGEF2 ARHGEF3 RMP64 VGLL4 NR4A3 ZMYM4 ZKSCAN1 CHM BBX HERC4 KMT2E MGA AKAP11 CEP350 CHD2 ZFP91 AKIRIN1 BLOC1S4 TPRKB IKBIP ZSCAN29 CLCN3 PPP1R16B UBA5 FNDC3A BCOR KDM6A RBBP4 URB1 APPL2 UBE3C KDM7A AGO4 DMXL1 FBXW11 MALT1 IQGAP2 NSF ZBTB14 MRPL57 PRODH UFL1 NANOS1 AAK1 ZFX IRAK4 ZYG11B SETD3 ARHGAP21 RPS6KC1 ZNF655 TAF5 HMGCR UTP20 PTPN5 REXO1 GNPTAB NGLY1 TG KIF2A GSTA2 ZBED1 ATF1 REV3L MT-ND4 ZNF606 MGLL SCAF8 F8 LRCH1 SNTB1 TSEN15 ASCC3 MTX3 WDR76 NSUN2 EIF2A CEP20 SMAD3 CD27 NUP160 PTMS SNIP1 ARHGAP5 AIDA PCMTD1 KLF4 EFCAB14 TBC1D4 DIP2B ZNF518A WDR41 COG6 PHKB PIK3R1 ZNF200 PPM1B GARRE1 TTLL8 MOSPD2 PEX7 ERCC4 PRKCB ZCCHC4 MSH6 NAA35 ATG2B ATP11C NDUFA1 PACC1 EEF2K GFOD1 FUT4 PHLPP2 PRKAG1 PTPRB CCSER2 MTAP PAK2 ADAM8 DCLK1 SCAF4 PITPNM2 BPTF MAPK8IP3 RALGAPA1 BICRA KATNIP TMEM123 ZNF585A SSC4D JAK1 TFB2M SON BRD1 PLEKHB1 SLCO3A1 MIDEAS FRYL ISG20 ERBIN ZDHHC23 ADNP2 CDYL2 DOCK10 TASOR PRPF38B KLF3 YY1 VPS13C SLF2 ABHD3 GOLGA3 GTPBP8 NTAQ1 P2RY13 STK26 SIK2 ADCY7 RAI1 MTR ERCC5 PIP4K2A ZNF285 IBTK PCGF3 BTBD3 ZEB2 DNAH12 PRKCH NEK7 UBE2T NET1 GSE1 SPATA13 ARF6 MSMO1 CUL2 IFNAR1 SPIN1 PNRC2 ANKRD46 PPBP SHQ1 PPT2 METTL4 THAP1 EIF2AK4 HNRNPR KATNA1 KIDINS220 ZBTB34 STRN3 USO1 PTGFRN UBE4B ENPP4 KLHL6 CD82 PLAGL2 DNAJC13 ZNF41 RBM12B TASOR2 KDM4C USP24 TRIP12 CD68 PDE6D TAF4 RBM27 NMUR1 MTERF1 LPIN3 AP1G1 B4GALT5 TIGIT USP38 LRRFIP1 ZMYND11 NUP133 TYW1 RHOB HS3ST3B1 KMT5B ANLN KRCC1 NEK1 FANCB WDR48 WDR44 USPL1 TRIM37 FAM13B SRSF10 DENND4C NMRK1 IKZF3 PYGO1 SEC16A G6PC3 ITGA4 WNK1 GLS CCDC14 NEDD9 WEE1 ALDH5A1 NCOA3 LNPK FGF23 CMC4 BLTP1 ACACB ATP11A TP53BP1 LRAT CLASP2 BLOC1S3 NXPE3 FLNA GPATCH2L RAP1GAP2 NEDD1 SMURF2 SYT11 TAB2 JUN SUSD1 PIBF1 CRNKL1 FBXL4 CHST14 BRD7 TEX2 AGRN MINDY2 MED23 ZNF420 TRAK2 OCIAD1 TUT4 HCFC2 PCF11 BAG4 RBL2 MED13 CDC40 COA5 HIC2 HEATR1 ZMYM2 POLR2B NBEA RFTN1 PIK3CG HERPUD2 CHD9 USP28 ZNF792 SIK1 TBC1D2B CDC42BPA SMARCA2 GNAT2 RBM12 SLC38A5 NDUFAF1 TMOD2 RALGAPB GTF3C4 SLC26A2 ING5 WDR82 THEMIS SH2B3 MAP2K7 ATP2B4 ITPR2 CNNM2 AZI2 HEG1 DYRK2 MAP2K1 ARID5B DNAH10 RALA TMPPE ETV3 TMX3 ZNF518B LMBRD1 PFDN1 PAIP2B UBR2 RAB11FIP2 PPP6R3 FOSB TAF5L PPP1R35 PREPL HACD4 SQLE MAML1 FAM185A NUDT21 HECA TNRC6B CENPF SAV1 CD6 ALAD GNA13 NUP210 TBC1D31 SEPSECS PPP2R1B MTM1 MAP3K7 RRM2B MACF1 ARMC2 GPX2 HMGCS1 BICRAL MDM4 OSBPL1A TPP2 PRKAA1 ATAD2B BOD1L1 SH3TC2 MAN2A1 POC1B RB1CC1 PPP1R15B PUM2 IDI1 ZZEF1 TET3 CARF UGGT1 RAB39B PFKFB4 AQR KIFAP3 MTMR4 GTF2I FKRP MBOAT1 ARL13B RAD51C RASA1 TMEM68 LMTK2 SLC7A6 RAD17 PAG1 CAB39L CBX4 LRP12 TAB3 CYB5B KLF12 DCAF10 CDYL MT-ND6 USF3 HYCC1 TNKS PTS BCAT1 NUP58 ACTR2 RGS1 SNRPG ZZZ3 METAP1 CCDC125 DCLRE1C PAXIP1 CAND1 COIL FAM91A1 YWHAZ SESN3 FOXN3 PRKAR2B CDC50A CDC14B TSSK2 NOM1 FOLR3 CRKL MARCHF5 SLC28A3 SMN2 ATP2B1 LRCH3 MPHOSPH9 ABL2 DCAF17 PRDM10 NF1 STARD3NL CSNK2A1 FOXK1 TOGARAM1 UBQLN1 TNNT1 RABEP1 CRK SLC39A6 RAPGEF2 AFF4 SRPK1 RBM41 RCOR1 ZFP36L2 TAF8 LARP1 SCD THOC2 MTERF3 KLK1 PPFIA1 APPL1 RANBP2 LBR CKM LMBR1 NOL4L ARID1B INSIG1 CACNB4 TBCK TUBA3E CUL4A GPBP1L1 NARS1 ARHGAP11A TBC1D5 JMY ZNF317 TRAPPC8 CC2D1B TRMT6 NSMCE3 PIGN PPM1K CLINT1 TGFBR3 STAG1 ARAP2 KDM3A FBXL20 RFC1 MTHFS RUNX1 LIG4 LRBA DNAJB2 ZBTB38 ADAM17 NCOA6 AGPAT5 DOCK9 GNGT2 CLDN4 RHOT1 GNA15 MARK3 MKLN1 GNPAT HMCN1 MYO18A LYST GCFC2 PROKR2 CEP128 UBR1 TCP11L1 FUT8 TNFAIP3 TXLNG YLPM1 ZMYM5 CHD7 NUP153 ANKRD27 SLC37A3 ECHDC2 DUSP4 CUL3 ZNF568 UBP1 RMDN1 BCAM CCDC160 LRRFIP2 BAG5 TOB2 CAMK2D ZNF189 KAT6B GPR32 PAPOLA SUMO1 LLGL1 KLF10 TIGD7 NFATC1 AP5M1 FBXW7 SLC9D1 MTSS1 ZC2HC1B NIF3L1 CYP4V2 USP35 PMVK BRD3 B3GNT5 CHUK BMPR1A ECHDC3 NFATC2 PTPRC ARID2 SOD1 ZBTB1 RASGRP1 CEP97 ZFR TRIO
